Paper: PMC3404611
Gene lists read by software from the paper's tables and supplementary files (Rummagene). Names were converted to human gene symbols, whatever the organism studied; row order is not kept.

Column: v1.xml-Table_1-Gene
Genes (12): FGF10 FGF7 IGF1 IGF2 IGFBP1 IGFBP3 IGFBP4 IGFBP5 IGFBP6 INSR PDX1 RPS15
